Paper: PMC9593254
Gene lists read by software from the paper's tables and supplementary files (Rummagene). Names were converted to human gene symbols, whatever the organism studied; row order is not kept.

Column: mmc2.xlsx-Feuil1-Unnamed_0
Caption: Table S3. Genes used for analysis
Genes (27): PCK1, OGDH, IDH1, MDH1, FH, PC, IDH2, ACO2, ACO1, PDHA1, SDHA, MDH2, IDH3B, SDHD, SDHB, SUCLA2, DLAT, IDH3G, SUCLG2, DLD, MDH1B, IDH3A, PDHB, DLST, ACLY, CS, SUCLG1

Column: mmc2.xlsx-Feuil1-Unnamed_1
Caption: Table S3. Genes used for analysis
Genes (20): BUB1B, KIF20A, CCNA2, CENPA, CENPF, BUB1, CDC25C, CCNB2, BIRC5, CDC20, PLK1, AURKA, CDC25B, TOP2A, CCNB1, CKS2, CCNF, RACGAP1, CDK1, CDKN2D

Column: mmc2.xlsx-Feuil1-Unnamed_2
Caption: Table S3. Genes used for analysis
Genes (11): TKT, H6PD, RPE, PRPS1, RPIA, RBKS, PRPS1L1, PRPS2, G6PD, TALDO1, PGLS

Column: mmc2.xlsx-Feuil1-Unnamed_3
Caption: Table S3. Genes used for analysis
Genes (69): AXIN1, GH1, IGFBP6, FGF2, ANGPTL6, GHSR, LGALS3, HGF, ACACB, KLF15, IL6, SLC2A4, FABP4, SREBF1, RARRES2, ADIPOQ, CRP, IGFBP1, PPARGC1A, CEBPD, ANGPT1, IL10, IL11, ANGPTL3, FGF23, CDK4, CCL5, GHRL, IGFBP2, GCG, LCN2, CTSD, CCL2, PPARG, AGT, CCND1, S100A12, IGFBP7, IGFBP4, CEBPA, INS, LPL, MIF, DKK1, TNFSF13B, TNFRSF9, LIF, CEBPB, LEP, SIRT3, FGF1, LIPE, ANGPTL4, ICAM1, FGF21, IRS2, CFD, CTSS, MPO, DPP4, AHSG, E2F1, CXCL8, FASN, IGFBP3, ESM1, RETN, ANGPT2, BMP4

Column: mmc2.xlsx-Feuil1-Unnamed_4
Caption: Table S3. Genes used for analysis
Genes (16): AGL, GYS1, PHKG1, PYGL, GSK3A, GYS2, PGM3, GSK3B, UGP2, PGM1, PHKB, PGM2, PHKA1, GBE1, PHKG2, PYGM

Column: mmc2.xlsx-Feuil1-Unnamed_5
Caption: Table S3. Genes used for analysis
Genes (10): SOAT2, IL23A, NRN1, SPRY1, GPNMB, HAVCR2, NIBAN1, GADD45B, ADAMTS6, HSPA1B

Column: mmc2.xlsx-Feuil1-Unnamed_6
Caption: Table S3. Genes used for analysis
Genes (20): ENO1, GALM, GCK, HK3, HK2, TPI1, PGM1, ALDOA, BPGM, GPI, ALDOB, PKLR, PGK1, PGK2, ALDOC, PFKL, ENO2, PGM2, PGM3, PGAM2

Column: mmc2.xlsx-Feuil1-Table_S3_Gene_list_used_for_analysis
Caption: Table S3. Genes used for analysis
Genes (47): MAP2K2, SRC, VEGFA, TP53, JUN, IL4, CCR6, CEBPB, ITGA6, IL5, MIF, IFNB1, IFNG, TGM6, FOS, LAMB1, IL6R, GAPDH, ALDOA, MAP3K5, TRAP1, NFKBIE, NFKB2, SLC2A3, IL10RA, TNFRSF1B, NFATC1, IL2RA, IL13, TRADD, CSF2, TNFSF10, CXCL8, IL1R1, ENO1, MAP2K1, BCL2L1, SLC2A1, FAS, BCL2, CREBBP, JUND, TNF, ADM, FKBP4, FASLG, ITK

Column: mmc2.xlsx-Feuil1-Unnamed_8
Caption: Table S3. Genes used for analysis
Genes (28): HLA-DQA1, CD274, CDKN1A, STAT1, HLA-DMB, HLA-DRA, HLA-G, HLA-DQA2, HLA-DOB, CXCL10, HLA-E, HLA-C, IFNG, HLA-DRB1, HLA-DPB1, HLA-B, HLA-DPA1, HLA-DMA, IRF1, HLA-A, CXCL9, HLA-F, HLA-DOA, HLA-DQB1, HLA-DRB5, HLA-DQB2, SMAD7, MYC

Column: mmc2.xlsx-Feuil1-Unnamed_9
Caption: Table S3. Genes used for analysis
Genes (19): OASL, TREX1, IFI6, TLR3, LY6E, NAMPT, MCOLN2, RIGI, ISG15, MX1, APOBEC3G, IL15, ADAR, IFITM3, IFITM2, IRF1, RTP4, IFI44L, IFIH1

Column: mmc2.xlsx-Feuil1-Unnamed_10
Caption: Table S3. Genes used for analysis
Genes (15): PTGS2, CD274, ENTPD1, TIGIT, CSF2, MIF, CXCL12, CXCL8, PDCD1, LGALS3, CTLA4, FOXP3, VEGFA, CXCL5, IDO1

Column: mmc2.xlsx-Feuil1-Unnamed_11
Caption: Table S3. Genes used for analysis
Genes (20): IFNG, CD8A, IL2, IL6, CCL4, PTGS2, IL1A, TLR4, TBX21, GZMK, GZMH, GZMA, CCL2, CCL3, FASLG, GZMB, PRF1, TNF, IL1B, CCL20

Column: mmc2.xlsx-Feuil1-Unnamed_12
Caption: Table S3. Genes used for analysis
Genes (30): ZNF629, E2F2, LAG3, E2F1, EGR2, NR4A3, EGR3, HLF, NFATC1, HSPA1A, SLC29A3, PFKP, CTSE, ADORA2A, ZFP36L1, RNF128, JARID2, NDRG1, EGR1, NR4A2, FYN, GCH1, F2R, RGS16, ADORA2B, TNFSF11, RNF19A, IRF4, DUSP6, GADD45B

Column: mmc2.xlsx-Feuil1-Unnamed_13
Caption: Table S3. Genes used for analysis
Genes (8): LAG3, CD274, TIGIT, CTLA4, CD244, PDCD1, CD160, HAVCR2

Column: mmc2.xlsx-Feuil1-Unnamed_14
Caption: Table S3. Genes used for analysis
Genes (15): PCNA, AURKA, CCNB2, SERPINB2, CAPG, BUB1B, TOP2A, CENPU, PCLAF, CCNA2, UBE2T, CHEK1, CDK1, STAT5A, DLC1

Column: mmc2.xlsx-Feuil1-Unnamed_15
Caption: Table S3. Genes used for analysis
Genes (25): CTLA4, TNFRSF4, TNFRSF18, CD47, GZMB, CD40LG, GZMA, FASLG, IFNG, IL2RA, CD69, LAG3, CD8B, HLA-DRA, CD8A, TNFRSF9, CD27, CD3E, EOMES, GNLY, CCR7, ICOS, BTLA, PRF1, LAMP1

Column: mmc2.xlsx-Feuil1-Unnamed_16
Caption: Table S3. Genes used for analysis
Genes (7): GZMH, EOMES, GZMA, GZMB, TBX21, FASLG, PRF1

Column: mmc2.xlsx-Feuil1-Unnamed_17
Caption: Table S3. Genes used for analysis
Genes (18): CD101, CD160, TNF, TOX, EOMES, LAG3, TOX2, TBX21, HAVCR2, PDCD1, NR4A2, CD38, PRDM1, CD244, IL2, IFNG, ENTPD1, CTLA4
